Paper: PMC7947673
Gene lists read by software from the paper's tables and supplementary files (Rummagene). Names were converted to human gene symbols, whatever the organism studied; row order is not kept.

Column: fvets-08-609180.nxml--Protein_symbol
Caption: and cryo-sensitivity identified with a gene symbol, gene name, and functions are shown in **Table 2**  The freeze-thawed spermatozoa enriched transcripts identified based on their functions, location, transcripts per million (TPM), and unique gene reads (UGR) and can be evaluated as freezability biomarkers in farm animalsPRM1YWHAZFABP1SCP2D1THSD4CHMP5NR2E3SV2CMGC137055GTSF1LTOE1SLC16A7MCOLN2UNC119CXCR4PAG5MMP2ITPACCDC181DNAJB12
Genes (18): B4GALT1 IMPA1 ADAM2 ODF2 IZUMO1 CRISP2 IDH3A ELSPBP1 SEPTIN4 SPACA1 DLD CRISP1 TEKT1 PTGDS S100A9 VDAC2 ADCY10 PEBP1

Column: fvets-08-609180.nxml--Gene_Symbol
Genes (18): FABP1 MMP2 CHMP5 SV2C UNC119 GTSF1L NR2E3 MCOLN2 CCDC181 ITPA YWHAZ TOE1 PRM1 DNAJB12 SLC16A7 CXCR4 SCP2D1 THSD4
